Paper: PMC8904277
Gene lists read by software from the paper's tables and supplementary files (Rummagene). Names were converted to human gene symbols, whatever the organism studied; row order is not kept.

Column: cd-21-0385_supp.docx-0-Protein_Interactor
Caption: Click here for additional data file
Genes (34): ASF1A, BCAS2, BCL7C, CALM2, CENPV, CHAF1A, DLX6, EP300, EP400, GATA3, KAT7, KIF18B, LENG8, LSM2, MAGOH, MEAF6, MFAP1, MRGBP, NASP, NCBP2, PPIH, PQBP1, RAD23B, RNF2, RPS17, SCML2, SDF2L1, SF3A2, SRSF10, SUPT16H, TFAM, TFAP2A, TFIP11, VPS72
